Source: Rummagene, which extracts columns of genes from supplementary tables. Genes are given as human symbols even where the study used another organism, and not in the table's order.

Genes (11): PXDN, BCKDK, APC2, NOTCH1, KIAA0825, CLDN9, KL, VMAC, PRRT4, FLT4, DHH
Column: fgene-11-00957.nxml--Gene_Name
Caption: (uncorrected p-value = 7.80 × 10–6, BH-FDR = 0.072, Bonferroni-corrected p-value = 0.293) (see **Table 1**)  Top significant genes (BH-FDR < 10%) with ultra-rare variants identified in 231 individuals with CHD, as inferred from gene-based burden analyses for truncating and missense ultra-rare variants, respectively, with and without using a gene constraint cut-offTruncating variantsFLT4CLDN9Missense variantsNOTCH1BCKDKKLDHHPRRT4VMACKIAA0825APC2PXDN

Paper: PMC7522597
